Paper: PMC7808935
Gene lists read by software from the paper's tables and supplementary files (Rummagene). Names were converted to human gene symbols, whatever the organism studied; row order is not kept.

Column: 41388_2020_Article_1501.nxml--Gene_name
Caption: gene expression, signaling pathways, cell cycle progression, telomere maintenance, and oxidative stress pathways (Table **1**)  Genes involved in the regulation of exhaustion and senescence pathways in T cellsPD-1CTLA-4TIM-3LAG-3CD160VISTABTLAKLRG-1CD57TIGIT2B4CD39CD73c-JUNc-FOSJunBIRF4BATFBATF3NFATEomesT-betTOXNR4ABLIMP1TCF1DNMT3API3KAKTmTORFOXOPTPN2PP2ALCKSHP1/SHP2A2ARPKATGFBR1/TGFBR2PDK1PKCp38PIR-Bp21CIP1p16INK4Ap53RBhTERTCAT
Genes (25): RB1, CAT, BATF, TBX21, VSIR, ENTPD1, HNF1A, BATF3, NT5E, PRRT2, PDK1, BTLA, B3GAT1, PTPA, AKT1, TCEAL1, CTLA4, PRDM1, PTPN2, DNMT3A, LCK, TOX, IRF4, CD160, TIGIT
